Paper: PMC4810063
Gene lists read by software from the paper's tables and supplementary files (Rummagene). Names were converted to human gene symbols, whatever the organism studied; row order is not kept.

Column: jfb-07-00004.nxml--Symbol
Caption: 26 genes were downregulated (<-2-fold) at at least one of the three time-points investigated (**Table 3**)  Genes Exhibiting Lower Levels of Expression Following Hypothermic Storage Compared to Control. Included genes exhibit over 2-fold downregulation at at least one of the time-points investigatedP-ValueANKRD50ANKRD36BC9orf3CCDC88CCYP24A1DGKHDHFRFAPGTF2BHDCA1HAS2LIFLRRN1mir-21MPLKIPNPIPL3NRG1PLA2G7PSD3RNF152SESN3SLC7A11SMAD2SMG1TAF1DTRA2A
Genes (25): NRG1, MPLKIP, SLC7A11, DHFR, CCDC88C, DGKH, TAF1D, FAP, OCA2, TRA2A, HAS2, ANKRD50, SMG1, GTF2B, PLA2G7, RNF152, LIF, SMAD2, NPIPB3, LRRN1, PSD3, SESN3, CYP24A1, AOPEP, ANKRD36B
